Source: Rummagene, which extracts columns of genes from supplementary tables. Genes are given as human symbols even where the study used another organism, and not in the table's order.

Genes (16): ALDH1A2, ASTN2, CHST11, COG5, DIO2, DIO3, DOT1L, FILIP1, FTO, GDF5, GLT8D1, KLHL42, MCF2L, NCOA3, SUPT3H, TP63
Column: ddv433.nxml--Nearest_gene; supp_ddv433_ddv433supp_table2.xlsx-Sheet1-Unnamed_1
Caption: CpGs, will henceforth be referred to as the 450k array. For each of the **1**  List of the 16 OA association signals studiedGLT8D1TP63SUPT3HFILIP1COG5ASTN2KLHDC5CHST11MCF2LDIO2DIO3ALDH1A2FTODOT1LNCOA3GDF5

Paper: PMC4664171
